Gene lists read by software from the paper's tables and supplementary files (Rummagene). Names were converted to human gene symbols, whatever the organism studied; row order is not kept.

Genes (5): ATXN1 ATXN3 CACNA1A COX7A2L ZFYVE9
Column: ACN3-10-1833-s001.docx-0-; ACN3-10-1833-s001.docx-2-
Caption: for INAS. The parameters of the models are given in the appendix (Appendix Table **S1**)  Appendix Table 1  Click here for additional data file

Paper: PMC10578893
